Paper: PMC6096397
Source: Rummagene, which extracts columns of genes from supplementary tables. Genes are given as human symbols even where the study used another organism, and not in the table's order.

Column: thnov08p4050.nxml--TCA_cycle_genes
Caption: Table **2**  TCA cycle gene expression profiles in lung cancer compared to normal tissueIncreaseIDH2FHMDH2IDH1OGDH
Genes (5): FH, IDH1, IDH2, MDH2, OGDH
